Paper: PMC5731247
Source: Rummagene, which extracts columns of genes from supplementary tables. Genes are given as human symbols even where the study used another organism, and not in the table's order.

Column: v1.xml-Table_2-POI
Genes (9): BCAM, PECAM1, CEACAM1, ICAM3, VCAM1, ICAM2, NCAM1, ICAM1, ALCAM
